Paper: PMC12731819
Gene lists read by software from the paper's tables and supplementary files (Rummagene). Names were converted to human gene symbols, whatever the organism studied; row order is not kept.

Column: mmc2.xlsx-SupplTable2-Supplementary_Table_2_Differential_gene_expression_of_genes_related_to_PI4P_metabolism
Genes (45): FIG4 INPP5B INPP5D INPP5E INPP5F INPP5J INPP5K INPPL1 OCRL OSBP OSBP2 OSBPL10 OSBPL11 OSBPL1A OSBPL2 OSBPL3 OSBPL5 OSBPL6 OSBPL7 OSBPL8 OSBPL9 PI4K2A PI4K2B PI4KA PI4KB PIK3C2A PIK3C2B PIK3C2G PIK3C3 PIK3CA PIK3CB PIK3CD PIK3CG PIP4K2A PIP4K2B PIP4K2C PIP5K1A PIP5K1B PIP5K1C PIP5KL1 SACM1L SH2D1A SH2D1B SYNJ1 SYNJ2
